Paper: PMC11002993
Gene lists read by software from the paper's tables and supplementary files (Rummagene). Names were converted to human gene symbols, whatever the organism studied; row order is not kept.

Column: LIO2-9-e1240.nxml-TABLE_1-Gene
Genes (9): ATF4, ATF6, BAX, BCL2, DDIT3, EDEM1, ERN1, HSP90B1, HSPA5
